Paper: PMC6934283
Gene lists read by software from the paper's tables and supplementary files (Rummagene). Names were converted to human gene symbols, whatever the organism studied; row order is not kept.

Column: cmar-11-10719.nxml--Node1
Caption: are common genes in cancer-related pathways, might play important connective roles in cancer initialization (**Table 8**)  The Top 10 with Combined Co-Expression Score That the Protein–protein Interaction (PPI) of CDH16 Co-Expression Genes in PTC Enriched in Pathways in CancerRARBWNT11RAC3RXRGAXIN1PAX8
Genes (6): BCL2 FZD8 FZD9 RUNX1 RXRG WNT11

Column: cmar-11-10719.nxml--Node2
Genes (6): AXIN1 PAX8 RAC3 RARB RXRG WNT11
